Paper: PMC5764399
Source: Rummagene, which extracts columns of genes from supplementary tables. Genes are given as human symbols even where the study used another organism, and not in the table's order.

Column: aging-09-2695.nxml--Unnamed_0
Caption: We then studied the association of the expression of the **1**  Association between the expression levels of 28 genes with time of RFS and/or OS, but not with the expression of the MKI67 gene in ACC tumor samplesGeneDNA polymerasesPOLBPOLG2POLLREV3LREV1POLKG1/S checkpointCDK6CDKN2BCCND1HDAC1RB1E2F3E2F4E2F5TFDP2DNA replicationORC2LORC4LORC5LGINS3TOP1S phase checkpointRAD17NBNTIPINTP53TP53BP1Stalled forks restart by remodeling / DSB repairSMARCAL1MUS81dNTP synthesisRRM2B
Genes (28): CCND1, CDK6, CDKN2B, E2F3, E2F4, E2F5, GINS3, HDAC1, MUS81, NBN, ORC2, ORC4, ORC5, POLB, POLG2, POLK, POLL, RAD17, RB1, REV1, REV3L, RRM2B, SMARCAL1, TFDP2, TIPIN, TOP1, TP53, TP53BP1
